Paper: PMC7142392
Source: Rummagene, which extracts columns of genes from supplementary tables. Genes are given as human symbols even where the study used another organism, and not in the table's order.

Column: BMRI2020-7082408.nxml--Gene_symbol
Caption: screened out which could be the independent prognostic predictor in GAC (P < 0.05) (**Table 2**)  Results of multivariate Cox regression analysis for ERGs in STAD-TCGA cohortMMP8MMP11MYBTFDP3F2CNTN1
Genes (6): CNTN1, F2, MMP11, MMP8, MYB, TFDP3

Column: BMRI2020-7082408.nxml--Gene_symbol_1
Caption: screened out which could be the independent prognostic predictor in GAC (P < 0.05) (**Table 2**)  Results of multivariate Cox regression analysis for ERGs in STAD-TCGA cohortMMP8MMP11MYBTFDP3F2CNTN1
Genes (33): ART1, CCL3, CCN6, CDK3, CDKN2A, CIP2A, CLDN1, CTHRC1, CXCL8, CXCL9, DKK1, DNMT3B, ECT2, EPHB2, ETV4, GDF15, IL27, IL4, KLK6, KRT17, LGR5, LHX2, LIF, MMP7, MSLN, MYB, ONECUT2, OSM, SATB2, SIX1, SPP1, STC2, UHRF1

Column: BMRI2020-7082408.nxml--Gene_symbol_2
Caption: screened out which could be the independent prognostic predictor in GAC (P < 0.05) (**Table 2**)  Results of multivariate Cox regression analysis for ERGs in STAD-TCGA cohortMMP8MMP11MYBTFDP3F2CNTN1
Genes (32): ADAM12, CEMIP, CRP, CSF2, DLX4, EPO, F2, FGF19, HMGA2, HOXA10, HOXA13, HOXA9, HOXB9, HRG, IL11, LEFTY1, LIN28A, MMP11, MMP13, MMP3, MMP8, MUC16, NOX1, PAX2, ROS1, SALL4, SPZ1, TERT, TFDP3, TNFSF11, TRPM8, WT1
